Paper: PMC11754267
Gene lists read by software from the paper's tables and supplementary files (Rummagene). Names were converted to human gene symbols, whatever the organism studied; row order is not kept.

Column: fgene-15-1454153.nxml-TABLE_1-Gene_present
Genes (6): HAVCR1, CDH4, LAMA4, PTPRD, KANK1, SORBS2
